Paper: PMC8085658
Gene lists read by software from the paper's tables and supplementary files (Rummagene). Names were converted to human gene symbols, whatever the organism studied; row order is not kept.

Column: 11033_2021_6382_MOESM1_ESM.xlsx-Table_S1-Supplementary_Table_S1_Gene_list_of_globin_mRNA
Caption: Supplementary file1 (XLSX 9 kb)
Genes (10): HBZ, HBD, HBM, HBE1, HBG1, HBB, HBA2, HBG2, HBA1, HBQ1
